Paper: PMC3660229
Source: Rummagene, which extracts columns of genes from supplementary tables. Genes are given as human symbols even where the study used another organism, and not in the table's order.

Column: 1471-2407-13-191.pdf-5-Symbol
Genes (27): MTOR SFRP5 BAMBI HGF RBP1 IGFBP6 SLA IL13 GPRC5A PBX1 CCR9 RBP4 BAG1 GBP1 JTB PROCR CEBPA JAM3 PRKAA2 RFXANK TGM2 CXCL9 THBD CYP26B1 KDM6B G0S2 IFI44

Column: 1471-2407-13-191.pdf-7-Unnamed_0
Genes (15): HPX USP11 PEX5 MT2A MAPK3 PCBP1 CYP4A11 CEBPA MT1H FOXA1 NKX3-1 PSMA4 FOXA3 PEX14 PABPC1

Column: 1471-2407-13-191.pdf-8-Symbol; 1471-2407-13-191.nxml--Symbol
Caption: Hierarchical clustering of all 12 patients using 22**4**  Representative genes differentially expressed between HCC recurrence and non-recurrence groupsPDGFCNOX5IL18PROM1PKM2TGIF1NKX2-5WWTR1ROBO1RSF1HSPB2MT2ACEBPAFOXA3HPXMT1HFOXA1FKBP8DCCNKX3-1BIDAIFM1
Genes (22): RSF1 PROM1 NOX5 AIFM1 DCC NKX3-1 FOXA3 WWTR1 ROBO1 CEBPA NKX2-5 TGIF1 HSPB2 PKM HPX FKBP8 MT2A PDGFC MT1H IL18 BID FOXA1
